Paper: PMC7376217 (part 1 of 2)
Source: Rummagene, which extracts columns of genes from supplementary tables. Genes are given as human symbols even where the study used another organism, and not in the table's order.

Column: 41598_2020_68934_MOESM1_ESM.xlsx-AntiviralGeneHitsByPaper-Unnamed_2
Caption: the respective studies was less than would be expected by random chance (see Supplemental **S1**)  Supplementary information S1
Genes (176): KDM4B, BMPR2, TOB2, CIRBP, PLXNA2, PLA2G5, ADRB2, PI4KB, KLHL9, CACNA1G, ATP13A1, P2RY2, HSPB8, DAAM2, JAG2, HCCS, IKBKG, RPS6KA1, HMGA1, STIMATE, EPHB2, EAF2, MAP3K9, CTH, PIGA, CTNNBL1, IKBKB, CYCS, IKZF3, WTAP, SERPINE1, UROS, DMXL2, C1GALT1, SAR1A, FOXN1, CXCL1, MYH9, CTBP1, CACNG7, FAM117A, PLCD1, NCOR2, TRIM63, TACC1, CTDSPL, STAT1, MAP4K1, RTF1, RGS2, LITAF, TNFSF11, KLF2, ETS1, TCF7L2, SERPINB9, H2AZ2, MAPK7, IP6K2, FBXO34, IL27, BLNK, PLXNB2, DFFB, PRICKLE2, FASTKD2, NLRP9, FOXI1, FZD5, RPS6KA3, PSMB10, CABIN1, MAL2, UBP1, ILKAP, TFDP2, CADM1, PRKACA, PML, PPAN, MKNK1, IFITM3, MKNK2, TMEM140, TTC12, BMPR1A, RALGAPB, NINJ1, CCL26, EIF2AK2, PIK3C2B, KLHL21, IRF3, RRP1B, B2M, KLF7, H2AC6, ITPK1, SDCBP2, CARD10, BTG1, PRMT2, CDKN2C, CALCOCO1, MRPS30, FOSL1, CLCF1, CASP3, NR2F1, TDRD7, TNFRSF25, F2R, DCLRE1C, ARTN, STK3, CDKN2AIP, NOD2, ITPR2, SYNPO, CSNK1A1L, APOBEC3G, KIFAP3, PLA2G10, HK2, HAUS4, RYBP, INTS5, SLC66A2, FBXL5, SWAP70, RNF44, SMAD6, CDK4, BID, SPRY4, IL1RAP, E2F3, MARF1, MAP2K7, PIK3R4, DHCR24, TULP4, FLRT2, CHMP6, IFITM2, NKIRAS2, SRSF7, EGR3, WNT9B, EOLA1, CLK4, CACNG1, PDCD10, DAXX, PRKRA, IKBKE, EXT1, PEX14, USHBP1, NRP1, HLA-B, ULBP3, MAP3K2, TP53, IDO1, CALML3, CEBPD, DNAJB9, LIF, CEBPA, RP2, GPR137B, HPS6, LIPA, MIPOL1, HOXC12

Column: 41598_2020_68934_MOESM1_ESM.xlsx-AntiviralGeneHitsByPaper-Unnamed_5
Caption: the respective studies was less than would be expected by random chance (see Supplemental **S1**)  Supplementary information S1
Genes (461): CDKN2AIP, UHRF1, IKBKG, SLC66A2, WDR88, APOA1, COL27A1, SRP68, B3GNT7, ERICH5, EFNB1, KRT18, SAR1A, S100A10, CCDC70, TXNDC16, UROS, HK2, GRIPAP1, CAPN15, CLIP1, NINJ1, MRGPRX4, CXCL1, ING2, LIN7B, NCKIPSD, RPS19, NIP7, SUPT7L, TFDP2, SYNPO2L, ETS1, UGT1A7, TSLIG3B, ACP4, PAICS, ACTR8, NCOR2, UBN2, ZNF229, COPB2, RPS2, CD200R1L, HLA-B, SLC38A2, LITAF, FANK1, GPX5, SMN2, UNC79, PLIN3, USP18, TDRD7, LIPA, GDI1, NRP1, PDCL, CRYGC, SETD1A, LIMS3, ABR, PDE6H, MPPED1, PTPRK, RSU1, HCCS, LYST, CEBPD, PREX1, HS3ST3B1, ANXA1, H2AC6, RPL23A, LHFPL1, ASB10, FAM174A, CPOX, HAPLN1, CNTN2, GIMAP1, OR5H15, UIMC1, UBA5, RCBTB2, API5, PTGER1, PNPLA3, UBE2Z, CIRBP, IKBKB, DEFA3, MRPS30, B2M, ACTB, ALK, TMEM108, MMP26, VAPB, DHCR24, MAP3K9, SYNPO, EIF4G2, SACS, HNRNPAB, MAP4K1, DAP3, VCX2, C4BPB, SAT1, DCLRE1C, VNN1, CSNK1G1, TCF7L2, FBXO34, CPNE1, ADRB2, MIPOL1, FYB1, PEX14, MARF1, CENPU, CCDC7, HPS6, TTC12, PRMT2, FOXI1, EGR3, HMGA1, PPAN, CTNNAL1, PSMB10, TEKT2, HPX, CTH, CA4, ANXA6, ARIH2, PI4KB, OCM2, FASTKD2, GPR141, WDR33, SLC5A1, CCT6A, POLE, CTRB1, CCDC117, RYBP, LONRF2, PIGA, TCF25, NAA10, ARTN, PIK3R6, KLHDC3, HOXD13, CDK17, TMEM140, ABHD17C, TRIM63, GPR137C, CDC14C, H2AC12, CCDC9, PPP2R1A, SMARCAD1, CIAO2A, ATXN7, RAB18, HS3ST6, OPN1SW, ADAMTSL3, CCDC57, ZNF398, CDK1, TPST1, DDX49, RPS6KA1, SRPX, PLXNA2, TAF6L, ANGPTL4, ACTG1, ACAP2, ACTN1, FLYWCH2, BLNK, SDCBP2, H2AZ2, SHQ1, CALCOCO1, ULBP3, ITPK1, PRKRA, FBXL5, TNFRSF10C, CDKN2C, SCRT2, PLCD1, ZNF641, DEFB103B, SH3BGRL, COL13A1, PDCD10, CSNK1A1L, TNFRSF25, IP6K2, KCND3, CLCF1, PLA2G5, XYLB, FLRT2, SPNS3, DEFA1, GDF6, PIK3R4, IL17REL, UCHL3, IRS4, TAAR8, GTPBP1, ACAN, CNOT9, NUP210L, RASSF4, MAP2K7, MAPK8IP2, MYEF2, KATNAL1, ZNF114, NAT1, LRP6, A1BG, GK2, C1GALT1, LPO, PLEKHG1, SIRT3, IRF3, KCNJ6, KHSRP, MRPS12, ADRA1A, TOB2, PRPS1, TH, FMO3, MED4, PAG1, MKNK1, PRL, SGPL1, DFFB, FGF14, HSPB8, PLAAT5, IL17D, DMXL2, CMIP, MAP3K2, SCGB3A2, FOXN1, RHOXF1, P2RY2, HAUS4, RBMXL1, E2F3, GNAI2, KLF7, CHAF1A, PTPN9, FRMD5, CHSY1, RNF44, DNAJC6, CDK4, EPHB2, INTS5, CACNG7, HACE1, GNB1, SLC39A1, SMAD6, VAMP4, PRDM9, SMC1A, PAK6, TLN1, FAXC, CEBPA, RNASEL, IFITM2, UBP1, RPL27, SOX18, PPCS, ALOX12B, MYF5, GJC2, MUS81, BID, GTF3C5, JUNB, TFDP3, WFDC3, CHMP6, GMPS, PLXNB2, SLC60A1, RYR1, FUBP1, LETMD1, SERPINE1, IFITM3, MYH9, GPR137B, IDO1, STAT1, NR2F1, SOX2, ABCA2, MRGPRX3, LDOC1, PRICKLE2, FZD5, SGTA, RRP1B, F2R, SCO2, UBE2H, FKBP1A, LRRC37A3, CCL26, PUSL1, DBF4B, MAPK7, IL27, EPHA1, RPS7, RHBG, CDK16, BMPR1A, TMEM9, SLC2A12, PCDH7, HSH2D, F2, CLK4, GPRASP2, MTCH1, ARHGAP42, KCNIP1, CDY2B, KRABD5, CYP2C9, ZMYM5, KNL1, TRRAP, TCEAL2, TP53INP2, CCL3L3, CTNNBL1, CTDSPL, ZNF282, TNXB, IL10, BTG1, NAP1L1, NPC2, TBCD, SLC5A10, CARD10, CASP3, DBX2, LRRC66, GUF1, SRSF7, SPRY4, CACNG1, STIMATE, ALG13, ZRANB1, SWAP70, USHBP1, ADH1B, TNFSF11, PRSS22, CELA2B, FBXL15, PLA2G10, S100A4, WNT9B, GPN2, ARG2, IKBKE, JOSD1, GNG3, APOBEC3G, RALGAPB, ADORA3, ERLIN2, G6PC3, KLF2, FBXW9, LGI1, TSSK3, TMED2, KLHL21, RTF1, KIFAP3, GPR158, IRF2, CABIN1, ZNF551, TP53TG3D, PEA15, NMRK1, SHPK, PRRT3, UCK2, DAAM2, WDPCP, SCGB1D4, CYCS, UGT2A3, MRM1, FHDC1, TP53, ME3, NLRP9, NKIRAS2, NUP85, PIN4, CALML3, MRPL23, ANGEL1, TAF3, MKNK2, CCDC13, COPS7B, PML, MAFA, KLHL9, HUNK, TLE1, RP2, SH2D3A, KCNQ2, RGS2, HOXC12, PTGFRN, ATP13A1, NOD2, WFDC2, SERPINB9, STK3, ANKIB1, ANKRD50, LIF, KRT73

Column: 41598_2020_68934_MOESM1_ESM.xlsx-AntiviralGeneHitsByPaper-Unnamed_7
Caption: the respective studies was less than would be expected by random chance (see Supplemental **S1**)  Supplementary information S1
Genes (1156): RACK1, RBAK, SHISA5, CD28, ZNF148, MECOM, TMEM139, PTPRU, EFCAB14, TICRR, SELENOI, PHF21B, OR13C2, BCAP29, VMP1, ITGB6, CDC20B, ATP6V1E2, DLGAP1, KIF1C, TLE2, MFAP4, SETD6, SUPT5H, CHST15, HTATIP2, FOCAD, PALB2, SEMA3A, TACSTD2, PPP2R2B, RGS6, ADGRG1, ZNF561, NDUFC1, DNAH12, DIO2, PLEC, THEMIS2, GTF3C3, OR8U3, NOL4, TRIP12, SPTLC2, MKRN2, NODAL, ZNF99, KDF1, LYSMD4, PUS1, SPEM1, UBXN6, PANK4, SHLD1, TRIM49D1, USP17L2, ZNF224, FCGRT, HMGCS2, ETV1, LCE1D, CCNB2, B3GALNT1, PLG, CCDC93, SLC35E1, OR5H14, RBM4B, NKX6-3, SKIDA1, VDAC3, CREM, LAX1, AMPD2, KLC4, PPP1R13L, CDH17, FAM20C, JPH2, TMPPE, TFG, ZNF213, PCDHA6, ITGAV, CDC16, UNC13A, NRDC, TNPO1, DSG2, CDCA8, WNT5A, COQ4, PIAS1, PARP12, CTDNEP1, SDCBP2, ZNF521, TCF15, RIMS1, OR10W1, WAPL, ZNF226, HEPH, LCA5L, GNE, AIM2, RPS23, TMEM270, THOC2, DYNC1I1, GLYAT, DPYSL5, PROSER1, UNC45A, RIN1, DIAPH3, B3GNT2, OR2AP1, KCNIP1, MYOD1, SLC24A5, PRKCD, DPP8, IFI6, HTR2B, DEFB119, C11orf71, NCALD, NACC1, PCSK9, RPRML, LARP4B, LAMC1, AP1S3, ERLIN2, GMEB2, EPHX1, TFAP2B, ZNF141, KRTAP9-3, HMCN1, ACVRL1, GNA12, TMEM50B, OR8H3, SNTG1, IFNL2, RPF2, DCDC1, SPECC1L, CCDC73, CCDC158, FSCN3, CLEC18B, PROKR2, CLEC6A, CEACAM21, PDE6B, PNLIPRP2, SNX33, UBE2Q1, PUM2, SLC35F5, GP6, EIF4E2, NICN1, ARHGAP45, AFAP1L1, PDE6C, SEPTIN1, HSD17B10, PNPT1, OR2G2, SAP30, WDFY4, HEXIM2, OR2AG1, RUFY4, TNNT2, ODF1, HMGCL, TTC23L, CEPT1, RIMBP3C, CACNA2D4, TCF21, KCNT1, CREBZF, ITIH2, ADD3, PPP1R12A, MATN3, WBP11, CCNB3, DPCD, MSL1, MAGEA9, RALB, KRT25, LARS2, FST, EGR2, FBP1, CELF5, WT1, NR3C1, NET1, UTS2R, ZNF679, RUBCNL, ZHX2, MYBBP1A, IMPDH2, MEFV, TMEM63A, GPR142, TUT1, RIN2, SLC8A2, SLC30A7, PTGES2, TRPM3, TRUB2, ADAMTS6, NEIL1, RRAD, GPR137, BRICD5, GPER1, ATP5ME, ANXA8, VDR, OAS3, SERF2, TXNDC15, LMO3, RASAL3, SENP3, VMA21, NME6, CACNG5, TSPAN10, OR5AU1, OGFOD2, DRC9, UGT2B11, TMEM59, TRIB3, CPEB1, SCGN, DUSP26, IL23R, PEX6, TMEFF2, LMNA, TIFA, FILIP1L, XBP1, OR11G2, PLA1A, RRAGC, KCNAB1, ZNF268, ALDH3A1, ACSL1, CCDC74A, DAPL1, OR7A17, FAM228B, FRMD1, DCP1A, ZBTB20, ATOX1, SMIM8, CHD4, CLEC4A, AKT1S1, SFT2D3, DCUN1D4, AHCY, CSF1, SULT1B1, ENGASE, SPANXN1, MUC7, SLC7A1, SAMD7, UNG, PPP1R3D, TP53AIP1, PPP1R9A, RAB25, PTPN4, HIF1A, CLTCL1, SAMD8, OR51E1, CTCFL, IL1RN, ZBTB32, POP4, ORM2, POLE3, NPNT, TAS2R4, RGS12, CDH18, SRPX, EDC4, PGM1, NME2, NAB2, YTHDF2, ZNF770, RNF39, OR52I1, TEX47, ANO7, FPR2, CENPS-CORT, ZNF248, C6orf58, CYTH4, ARHGAP20, LPCAT1, ZC2HC1C, CDH26, PCDH11Y, INTS10, PMFBP1, OR6S1, SMIM29, LRRC75A, ZNF670, BEX2, CSNK2B, PASD1, YAF2, EIF4G1, IER5L, GABRA1, CSE1L, TBCA, HPSE, APBB2, PLCXD1, PSMB8, KLC2, ZNF157, ACSF2, OR4F6, MOGAT2, C20orf173, ABI2, CDADC1, KRTAP2-2, TESMIN, PLEKHA1, RIPOR2, ACSS1, TRAPPC3, NOS1AP, ODAD2, GPR78, UBXN2B, LMX1A, SMIM19, EXT2, ZNF529, PACSIN2, PLA2G6, PRDX3, AP4S1, OR10A5, REPS2, WDR83, FAF2, NFKB2, ZDHHC9, NXPE2, SACK1B, SPIN2A, CLN3, SLC3A2, CSAD, COG1, TEX44, GPRASP3, TTC12, KBTBD8, C1GALT1C1, GSK3B, NPIPA7, FOXP4, AAR2, CFAP57, FOXQ1, NDUFAF2, MTBP, CTNNA2, DEPDC1, PON3, ZCCHC8, CCL14, SYBU, ATG7, SPIRE1, RAD9B, ING4, TPTE, MASP2, CCDC102B, ATP8A1, TNNT3, PRM3, SYMPK, ARL17A, TAS2R16, ARSF, SNX10, SPG21, MICB, COPS6, CEP63, NYNRIN, NUDT13, TLE4, OR4F21, EID2, CCDC68, CHRM2, RPS12, TCEAL8, MTHFD1L, FNDC7, TEKTL1, ELAVL4, FGGY, FERMT2, SLC12A3, TP53TG3C, MB, MTSS1, CCDC166, UFC1, TNNT1, ALDH6A1, SPATA32, IDH2, GTSE1, ADAMTSL5, ZNRD2, GON7, SPATA31H1, GNAI3, GPR88, CALCOCO1, VAPB, FGFR2, FAM107A, MARCHF6, STK38L, PTHLH, RCBTB1, NOSTRIN, NXPE1, KLF15, GPR150, FBXL13, HTR3E, CRELD2, GABBR2, POU3F2, CCDC120, MIP, SPECC1, MMUT, SLC30A10, TREX1, TMEM208, ZUP1, SGPP2, NDUFAF3, MAT2B, GGNBP2, FAM50A, POMT1, TTLL9, MXRA8, SBSPON, OARD1, ZC3H15, CASP5, FREY1, CHRAC1, VCY1B, FXYD6, TLR6, MRPS16, C11orf16, HLA-DQB2, QTMAN, NABP1, RRAS2, RNF25, SUMO1, FAM234A, EFCAB11, C19orf12, FKBP7, ST6GAL1, SYT1, TPRKB, KIAA1217, TACO1, PSPH, ZBED11, SLIRP, SUPT7L, LMTK1, ZMYM3, CEP250, MTNR1A, RHOH, HMGA2, WIPF3, CCDC77, TPPP2, SLC38A1, LCE1E, LRRC4B, GPATCH11, CSNK1G3, DHRS9, GIT2, TMEM207, OR6M1, CCDC25, LRCOL1, CUL2, PAFAH1B2, TASOR2, MPP4, MID1, LMNTD1, GGTLC2, MOB4, PTPRZ1, FOLR1, MEF2C, DCLK1, ABCA10, TXLNB, NLGN1, AMHR2, SEMA7A, ASPRV1, CFC1, ISM2, GTF2A1L, CD36, VPS54, SLC22A2, PIGR, SEZ6, BDNF, TYRP1, FER1L5, CLSTN3, SON, ESR1, PYM1, ATAD3C, SIM1, HS3ST3A1, WDR24, FAM222B, CARTPT, CEP83, PARP11, CCSER2, DAG1, PRAMEF20, SEMA4B, RPL15, OAF, DZIP3, ACACA, CPLANE1, THAP5, DTNA, COP1, PALMD, PRMT7, MOSPD3, SH3D19, SPATA17, KLHL10, ATPAF1, CCNH, DMAC2, ANXA11, C2orf81, DAZ3, MTMR14, SCEL, TADA2A, UGT2B10, C5orf22, GNRH1, CNTN3, PPIH, ZFP36L2, KCNMB3, GABARAPL1, FOXJ2, TENT5B, CAMP, FAM177A1, PLAGL1, GAGE1, SWT1, CAPN1, ENPP1, COQ7, BCLAF3, TMEM39A, CCDC125, SLC12A4, SYCN, CABLES1, RGPD5, AMACR, ZNF596, GRID2IP, SKAP1, RASSF1, SSX2B, DRAM2, KCNAB2, PDGFRL, SLBP, OR6C74, COL1A2, PCDHB16, TSPAN1, ZNF565, POLR2B, PAQR4, CIBAR1, OSBP, IQGAP2, OXTR, NLRP8, SERTAD3, PIK3R1, BASP1, SEC14L1, CYP8B1, TM9SF2, MAU2, MGAT5B, ASAH1, KRTCAP2, LILRA3, CAVIN2, ASS1, IRF5, WASHC1, CD70, USP45, CAMTA2, YY2, ZNF705G, MRPS23, PLEKHS1, MRPL34, MAP4K1, NDUFAF6, PPM1A, PQBP1, C8orf76, IL1R1, EPOR, MCHR2, TM4SF18, CRHR2, TNFSF11, TET1, REEP4, WIPI2, PIK3CB, DNAH8, OR3A2, ROPN1L, RPL7A, SAMD3, PIK3C2G, OR1D5, INO80E, MYO18A, USP13, COX8C, MGMT, G3BP2, LCN12, USP40, ZNF839, HIGD1B, GARIN1A, PSMC4, ZNF782, BEX3, RUFY3, CFAP184, AIF1, AMPD3, CLDN18, CLRN1, APP, AKAP6, MIF, ZNF551, RFLNA, ZNF644, NKAPD1, GAN, MATCAP2, LRRN1, TMOD1, TMSB4Y, MCRIP1, CFAP20DC, RMDN2, H1-2, DTHD1, TBC1D32, KRTAP13-2, SLC16A4, UCP3, GSC, RAD54B, NUAK1, SPANXD, BLTP2, FAM177B, ATG12, FOXD2, ALYREF, ANKZF1, NBPF4, NUAK2, GOLGA8K, MRPL45, FGF13, PINK1, NLGN2, SND1, ASB15, CHCHD2, CSF1R, NEK11, SUSD4, TRIM48, FGL2, SSBP3, PTGR2, ZC3HC1, ARHGEF3, PLAC9, RO60, H3-5, EML5, RBBP8NL, CYFIP2, DPYS, SLC2A13, HSP90AB1, MKI67, F11, OCIAD1, UHRF1, PRMT8, MCTP1, CFAP74, GUCY1A1, ECHDC1, NCOR1, AGRP, RUNX1T1, GALNTL5, IL21, ZNF462, LRIG2, GK5, PLD5, ZNF761, NSMCE4A, TRIM3, LPIN2, TRAPPC4, FREM1, EXOC8, ARHGAP25, ZNF80, SLC34A3, SLC26A2, MORF4L2, PPA1, BRD2, PROZ, CYSTM1, ACTL7B, GPR160, CLDN12, POGZ, HNRNPF, SH3GL1, TPK1, GOLGA8M, NECAB1, MFSD2B, ZBTB2, MAGEB18, CCDC47, TLCD1, PRPSAP1, CEACAM5, TDRD5, ALDH16A1, MINDY1, SMYD3, ARPC4, CLDN2, BACH2, TSGA10IP, PRKACG, LILRB2, H1-3, PDE1A, PLXNA4, ACR, BLOC1S2, ZCCHC13, AEN, CHD7, TRAPPC1, CPA6, ARHGEF7, CWH43, GABRA6, FOXA2, HOMER3, KRTAP6-2, HELZ, LDLR, TOPBP1, CDK5RAP2, AIPL1, OMP, MORN4, CRCP, SPMIP7, PLEKHB2, ZNF771, STEAP3, WDR93, OR10AG1, ZFHX3, MTG2, DEPP1, KRTAP10-10, BARHL1, ZNF750, SHPK, SH2B1, UTP11, RBM26, CDK14, POLD2, SH2D3C, NUP35, KLHL13, CDKN2A, LGMN, FNBP4, DBNL, PNMT, BMF, KCNG1, KLHL5, ABHD1, DNASE2B, PTPRB, LIPN, GSTZ1, P2RY13, LRRTM4, CENPE, CD247, PGM5, WARS1, NBL1, TNPO2, CHODL, NFYA, PTRHD1, COL16A1, CPA3, TMEM236, SCARA3, PRR23E, LAPTM4B, C6orf89, HIPK3, HEPACAM2, AOX1, THRA, SLC41A1, KCNK7, POLR1D, MIER1, STARD13, ICA1L, FAM13A, ZNF692, LSG1, CYTL1, FNDC5, RGL4, CHEK2, B4GALNT2, SH3PXD2A, SNAP91, PDE4D, IRAK2, RFC2, CADPS, ANKRD30A, RGS4, CEP131, ABAT, KDM4C, UBE2D3, HAGHL, KCNK2, C16orf54, TIMM21, ITPKB, AGPS, DAZAP2, SERTM1, MOCS3, CPNE3, RP1, SOWAHB, NES, DCDC2, CDK11B, ZNF614, OR2A2, SESN1, CXCR5, KLRC3, COL6A2, HIF3A, MRPL22, NPBWR2, DNAJC11, CD160, TPI1, PIK3R5, SDC3, FCER2, CFD, AP4B1, NFKBIL1, HAGH, UEVLD, RINT1, RCBTB2, CORIN, C11orf91, KLC3, ZNF728, PARVB, SLC28A3, PEX39, MC1R, LRFN3, CENATAC, LRRC3C, ARHGAP8, CAMK2N2, SLAMF1, RAB23, KRTAP8-1, PTH1R, DEFB114, RPL18, SCN5A, DEDD, UMOD, RPGRIP1, POU2F3, BFSP1, PEX5L, ZFP69, PNPLA6, CERT1, MSR1, ZSCAN20, CFAP61, ZNF821, RPL31, DEFB108B, ISL1, COG3, IQUB, INTS2, PTPN20, SPANXA1, SLC38A3, ZNF200, GAPDH, TBL1X, SH2D1B, ST6GALNAC6, TK2, HNRNPUL2, ACTC1, MSLN, FTH1, OR6V1, AADAC, PGM2L1, RIBC2, ECE2, RHBDL1, SYT9, IGFLR1, DUSP4, WRAP53, RAD17, RPL30, PTPA, RHPN2, ATRX, MAGED2, SPC24, DOK2, NRK, CDKN2C, ZFAND5, PRG2, ARMC6, LY6H, HTRA4, OR1G1, NHP2, PPP1R7, ZIC5, MCM5, SMARCAD1, ZNF442, LILRB1, KDM8, CDK2, CPT1C, DIS3, SCRN1, ACKR4, CNOT8, RPGR, TP53I11, GP2, EMCN, HCST, PCDHB2, ANKRD42, PRKD2, OR10P1, FRG2C, TPD52L1, KRTAP4-7, ATOSA, MYL10, NEDD4L, TMC5, IDE, TRMT1L, PTPN11, PCDHGA2, TSPO2, AAK1, MNDA, GRIN2A, ZNF497, OR4C6, GSTO2, C1QA, GYS2, RAB3IL1, CPM, MLC1, PARG, AKTIP, MYO1A, HMX2, UBXN1, LRRC57, NREP, LCE3B, MRPL21, IFT70A, RGS22, TRANK1, NDRG2, SLC4A2, ALPP, MPIG6B, RIPOR1, IDI1, CD200, COLQ, LIN54, TIMMDC1, PPM1J, PITX2, OR2A7, BORCS6, PORCN, RARG, WDR4, AXL, ANKS1B, EXOSC5, CCDC186, CENPP, TRPM1, POLR3F, SRRM5, GCNT2, CALML6, ZBED8L, CARNMT1, FKBP2, FBXO6, H2BC1, INIP, SREK1, PRIMPOL, NUDT19, SLC2A9, KLHL7, STAU2

Column: 41598_2020_68934_MOESM1_ESM.xlsx-ProviralGeneHitsByPaper-Proviral_gene_hits_by_paper
Caption: the respective studies was less than would be expected by random chance (see Supplemental **S1**)  Supplementary information S1
Genes (122): ATP6V0B, ZNF16, SLC35A1, NXF1, ATP6AP1, RAB5A, ABCD1, SNRPB, ANTKMT, ZNF154, SART1, COPS6, THRSP, ATP6V1G1, YTHDC1, PRPF8, NUTF2, ZNF224, PPAN, ESAM, MFAP1, COPZ1, AQR, CADM2, TGS1, SFXN2, GJA3, INMT, EVC2, CHMP2B, COPB1, STARD5, CCDC74B, SRP54, PRSS8, ANGPTL3, CRADD, NOS3, SF3B3, SULT1C4, ATP6V0E2, PCDHGA1, AMOTL1, SF3B1, SCYL3, CPLX1, PLCH2, NUP107, NUP58, TPRX1, SLC1A3, XIAP, ATP5PB, CYB5R4, DSC3, SELENOI, LRP1B, RAB29, MTFR1, COPG1, DYNC1I1, IQSEC1, ZNF552, PGD, SLC41A3, MPG, ARCN1, SAMM50, PRPF31, CACTIN, EIF2S1, GSK3A, HNRNPU, NDUFB8, MLKL, MPZL1, COPB2, EFTUD2, AHCY, SLC2A2, PRRT1, CNTN5, HRK, GDPD5, SNU13, DHX8, STAC3, PIP, PDLIM3, CRNKL1, CFAP47, SNRPD3, FCGR2A, CCDC74A, WDR18, MYOCD, NOSTRIN, UBL5, COPA, GINS2, ZNF132, PCGF6, NUP98, TRIM28, ZNF473, PIEZO1, SLU7, CLN5, DCLRE1B, DMD, EPRS1, B4GALT2, BACE1, CALCOCO2, SF3B2, SNRPD2, LY6G6C, ZNF432, RBM14, CLK3, FUS, UBE2A
